Paper: PMC9868571
Gene lists read by software from the paper's tables and supplementary files (Rummagene). Names were converted to human gene symbols, whatever the organism studied; row order is not kept.

Column: fbioe-10-1042001.nxml--Fermentation
Caption: could be consumed by the fungal cells. Conditions for different fermentations are summarized in **Table 1**  Fermentations made with different pH and soybean hull and non-hull N-sources concentrations and addition schemesInitialF1F2F3F4F5F6F7Rate: .0156/hF8Rate: .0292/hF9Rate: .0357/h
Genes (7): ATP5PF, F9, F2, F7, F8, F3, F5
